Paper: PMC4838343 (part 2 of 3)
Gene lists read by software from the paper's tables and supplementary files (Rummagene). Names were converted to human gene symbols, whatever the organism studied; row order is not kept.

Column: supp_gkv1380_nar-01667-f-2015-File015.xlsx-Sheet2-Primary_Symbol_1
Caption: SUPPLEMENTARY DATA
Genes (1709): AAK1, AARS1, AASS, ABAT, ABCA5, ABCC5, ABHD14B, ABHD18, ABHD5, ABL2, ABTB1, ACBD3, ACBD5, ACD, ACO1, ACOT1, ACSF3, ACSL4, ACSS1, ACTB, ACTG1, ACTN1, ACTN2, ACTR10, ACTR8, ACYP1, ADAM17, ADAM23, ADAMTS1, ADAMTS20, ADAMTS8, ADAMTSL3, ADAMTSL5, ADCK2, ADCY3, ADD3, ADM, ADNP, ADRA2A, ADRA2B, ADRM1, AFDN, AGAP1, AGO3, AHR, AJUBA, AK8, AKAP7, AKR1A1, AKTIP, ALDOA, ALG14, ALOX5, ALS2CL, AMBRA1, AMDHD2, AMER1, AMIGO2, AMMECR1L, AMN1, AMOT, AMOTL1, ANAPC5, ANKDD1A, ANKLE2, ANKRD16, ANKRD28, ANKRD50, ANKRD52, ANP32B, ANXA5, AP5M1, APBA1, APBA3, APBB2, APH1B, APLN, APOLD1, AQP4, ARAP1, ARAP2, AREL1, ARFGAP1, ARFRP1, ARHGAP10, ARHGAP20, ARHGAP6, ARHGEF10, ARHGEF12, ARHGEF39, ARID3A, ARIH1, ARK2N, ARMCX4, ARPC2, ARRDC2, ARSG, ASB1, ASB6, ASB7, ASF1A, ASH1L, ASIC2, ASPHD2, ASPNAT, ASTN2, ATAD2, ATF3, ATF4, ATF7IP, ATG13, ATG14, ATG2A, ATG4B, ATG4C, ATG7, ATL2, ATN1, ATP11A, ATP11B, ATP13A1, ATP13A2, ATP5F1E, ATP5MK, ATP5PD, ATP5PF, ATP6AP1, ATP6V0D1, ATPAF2, ATPSCKMT, ATR, ATRIP, ATXN7L1, B3GNT4, B4GALNT3, B4GALNT4, B4GALT1, B4GALT5, B4GALT7, BACE1, BAHD1, BAIAP2L1, BAP1, BARHL2, BARX2, BATF3, BAZ1B, BAZ2A, BAZ2B, BCAP31, BCL11B, BCL2, BCL2L11, BCL9, BCOR, BFSP1, BHLHE40, BLMH, BMF, BMP1, BMP2K, BMP7, BMPR1A, BMPR1B, BNC2, BPTF, BROX, BRPF3, BRWD1, BTAF1, BTBD7, BTN2A1, BTRC, BUB3, C15orf40, C18orf32, C19orf12, C19orf47, C1orf115, C1orf21, C2CD4A, C2CD5, C2orf42, C5orf15, C5orf22, C5orf52, C5orf63, C6orf118, C6orf89, CA2, CAAP1, CABLES1, CABP7, CACNA2D1, CALCOCO1, CALD1, CALU, CAMKK1, CAMSAP2, CAMSAP3, CAPN7, CAPRIN1, CAPZA2, CARD19, CASK, CASKIN1, CASZ1, CAV1, CAVIN1, CBLN2, CBX3, CBX6, CBX7, CCDC163, CCDC174, CCDC25, CCDC6, CCDC77, CCDC85C, CCDC86, CCDC88A, CCND2, CCNE1, CCNE2, CCNG2, CCNI, CCNK, CCNY, CCSER1, CD276, CD2AP, CD55, CDC42, CDC42BPB, CDC42EP4, CDC42SE1, CDC45, CDCA4, CDCA5, CDCA7, CDCA7L, CDH11, CDH2, CDH24, CDIP1, CDK12, CDK13, CDK4, CDK5R2, CDKN1A, CDKN2AIP, CDR2, CDV3, CDYL, CDYL2, CEBPG, CELF1, CELF3, CEND1, CENPV, CEP131, CEP192, CEP250, CEP57, CEP76, CEPT1, CERCAM, CERS6, CFAP20, CFAP36, CFAP97, CGGBP1, CHAC1, CHAF1A, CHCHD7, CHD5, CHD9, CHDH, CHLSN, CHMP4C, CHP1, CHST14, CHSY1, CIBAR1, CILK1, CIP2A, CIPC, CITED2, CKAP2L, CKAP5, CLCC1, CLCN3, CLCN7, CLOCK, CLPTM1L, CLUH, CMTR1, CNIH1, CNIH3, CNN3, CNNM3, CNOT11, CNOT6, CNOT6L, CNOT9, CNTN1, CNTNAP2, CNTNAP5, COA7, COG8, COL24A1, COL2A1, COMMD2, COPB1, COPS3, COQ10B, COQ8A, CPAP, CPEB2, CPLANE2, CPNE8, CPSF6, CREB3, CREBRF, CRLF3, CRLS1, CRTC2, CRY1, CSAD, CSNK2A2, CSRNP2, CSRP2, CSTB, CTBP1, CTDP1, CTNNB1, CTNNBIP1, CTSC, CTTNBP2, CUEDC1, CUL1, CUL4A, CXXC5, CYB561, CYB5A, CYLD, CYP1B1, CYP24A1, CYP2U1, CYP46A1, CYP4F12, CYP4F3, CYREN, DAPK1, DAZAP1, DBI, DBNDD1, DBNDD2, DCAF11, DCAF17, DCHS2, DCK, DCLRE1B, DCUN1D4, DDIT4, DDX20, DDX23, DDX50, DDX55, DDX6, DEK, DENND1A, DENND4C, DENND5A, DFFB, DGCR2, DGCR8, DGLUCY, DHCR7, DHFR2, DHX30, DHX33, DHX38, DIDO1, DIP2B, DIPK1B, DIPK2A, DIRAS2, DIS3L, DLAT, DLGAP1, DLGAP4, DLX6, DMRT3, DNAJB14, DNAJC17, DNAJC27, DNLZ, DNM1, DNMBP, DNPH1, DOCK11, DOCK4, DOCK5, DOK6, DOT1L, DPH1, DPY19L2, DPY19L3, DPYSL2, DR1, DRAP1, DRG1, DSC3, DSP, DTNA, DTYMK, DUSP1, DUSP10, DUSP7, DVL2, DYRK1A, DZIP1L, E2F3, E2F6, E2F8, EBAG9, ECSIT, EDEM1, EEIG2, EFEMP2, EFNA1, EFNB2, EGR2, EHBP1, EIF1B, EIF2S3, EIF4A2, EIF4E2, EIF4EBP1, EIF4H, EIF6, ELF2, ELK3, ELOVL6, ELP1, EMC10, EMD, EME2, EML1, EML3, EN2, ENC1, ENTPD5, ENTREP3, EPB41, EPB41L5, EPC1, EPHA5, EPHB3, EPOR, ERBB3, ERC2, ERCC1, ERCC6L2, ERFE, ERO1A, ESR2, ESYT1, ETNK2, ETV4, ETV6, EXOC6B, EYA1, EZH2, F3, FADS1, FAF1, FAHD2B, FAM120A, FAM120B, FAM131A, FAM151B, FAM161A, FAM162A, FAM167A, FAM169A, FAM217B, FAM222A, FAM241A, FAM43A, FAM8A1, FANCC, FAR1, FAS, FASN, FAT1, FBF1, FBN2, FBXL14, FBXO10, FBXO24, FBXO32, FBXO38, FBXO46, FBXO7, FCHO2, FCHSD2, FERMT2, FEZF1, FEZF2, FGF13, FGF2, FGF5, FHIT, FIBCD1, FICD, FIZ1, FKBP4, FKBP5, FKBP9, FKBPL, FLAD1, FLII, FLT1, FLYWCH1, FNDC3A, FNIP2, FOSL2, FOXF1, FOXJ3, FRAS1, FREM2, FRMD5, FRMPD1, FSD1, FZD1, FZD10, G3BP2, GAA, GAB1, GABPB1, GADD45B, GALNS, GALNT16, GALNT2, GAPDH, GAPVD1, GAS1, GAS2L1, GATAD2B, GATD3, GCFC2, GCHFR, GCLC, GCNT1, GCSH, GDAP1L1, GEMIN5, GFER, GGCT, GGPS1, GHDC, GINS2, GINS3, GK, GLB1, GLUL, GM2A, GMDS, GMFB, GMNN, GNA13, GNAI1, GNAO1, GNAQ, GNAS, GNB1, GNB2, GNS, GOLGA7, GOLIM4, GOLM2, GPAT4, GPBP1L1, GPR108, GPR158, GPRASP1, GPT2, GPX1, GPX4, GRB10, GRK6, GRM8, GRN, GSPT1, GSX1, GTF2A2, GTF2IRD1, GUCD1, GUCY1A1, GXYLT1, GYG1, H3-3A, HABP4, HAGH, HAND2, HAPSTR1, HAUS3, HAUS6, HDAC9, HECTD1, HECTD2, HINT3, HIPK3, HIRIP3, HIVEP1, HMG20B, HMGA1, HMGB2, HMX3, HNRNPF, HNRNPUL2, HOMEZ, HOXA5, HOXA7, HOXB9, HOXC10, HOXD8, HPD, HPS1, HRH3, HRK, HSP90AB1, HSPE1, HTATSF1, HYPK, IBA57, ID4, IDH3A, IDI1, IFT22, IFT52, IGF1R, IGF2BP1, IL12A, IL1R1, IL6ST, ILF3, IMPDH1, ING5, INO80, INSM1, INTS10, INTS3, INTS9, INVS, IPO9, IQCE, IREB2, IRF2, IRF2BPL, IRF9, IRS1, IRX3, IRX5, ISCA2, ISM1, ISOC1, ITGA9, ITGB1, ITPR2, ITPRID2, ITPRIPL2, ITSN1, JADE1, JARID2, JMJD6, JOSD1, JUND, KANSL1, KARS1, KATNAL1, KAZALD1, KCNC4, KCNF1, KCNG1, KCNG3, KCNH1, KCNH2, KCNIP3, KCNJ3, KCNJ4, KCNJ6, KCNK1, KCNK3, KCNS2, KCNS3, KCTD1, KCTD15, KCTD3, KCTD5, KCTD9, KDF1, KDM1A, KDM4B, KDM5B, KDSR, KEAP1, KIAA0040, KIAA0232, KIF1B, KIF21A, KIF27, KIF2A, KIF5C, KIZ, KLC1, KLF11, KLF12, KLF13, KLF6, KLHDC3, KLHDC8B, KLHL20, KLHL21, KLHL32, KMT2A, KMT2B, KMT2C, KMT5B, KPNB1, KRAS, KRT19, LAMP1, LARGE1, LARP1B, LARP4B, LARP6, LBX1, LCLAT1, LCOR, LCORL, LDB1, LEF1, LEKR1, LENG8, LGI2, LIFR, LIG1, LIMCH1, LIN7C, LIPT1, LMNA, LMO4, LMX1B, LNPEP, LONRF1, LOXL4, LPAR2, LPCAT3, LPCAT4, LRBA, LRCH1, LRIG3, LRP12, LRP6, LRRC1, LRRC27, LRRC28, LRRC32, LRRC4, LRRC40, LRRN2, LSM6, LSR, LY6E, LY6K, LYRM9, LYSMD1, LYSMD3, MAEA, MAFB, MAFG, MAGED2, MAN1C1, MANEAL, MAP3K10, MAP6D1, MAPK4, MAPKAPK3, MAPT, MARF1, MAST1, MAST4, MAT2A, MAT2B, MATCAP2, MAZ, MBD3, MBD6, MCF2L, MCM4, MCM6, MCM7, MCRIP2, MDM2, MDM4, MECOM, MED1, MED14, MED17, MED26, MED6, MED7, MEF2A, MEF2C, MEF2D, MEGF10, MEGF9, MEIS2, METRNL, METTL15, METTL21A, METTL8, MEX3C, MFAP2, MFAP3L, MGAT1, MGLL, MGRN1, MICAL1, MICU1, MIDEAS, MIEF2, MIEN1, MIER3, MINDY3, MITF, MKX, MLXIP, MMGT1, MNT, MNX1, MPC1, MPC2, MPHOSPH10, MPLKIP, MRPL27, MRPS18C, MRTFB, MSANTD3, MSANTD4, MSH6, MSL1, MSRB2, MSX1, MTAP, MTCL2, MTERF1, MTF2, MTFR1L, MTHFD1L, MTMR1, MTMR6, MTNR1A, MUTYH, MXI1, MYB, MYC, MYL12B, MYO1A, MYO1D, MYO3A, N4BP3, NAA10, NAB1, NACC1, NADK2, NAF1, NAMPT, NAP1L4, NAPA, NBR1, NCAM1, NCAPD2, NCBP2, NCOA5, NCOR1, NDC1, NDRG1, NDRG2, NDST3, NDUFAF4, NDUFB10, NDUFB2, NDUFS1, NDUFV2, NECTIN3, NEDD4L, NEFH, NEGR1, NEK10, NELL2, NEMP1, NETO2, NEU3, NFAT5, NFATC3, NFATC4, NFE2L1, NFIA, NFIB, NFKB2, NFKBIA, NFYB, NGFR, NIN, NINJ1, NKD2, NKIRAS2, NKX2-1, NLGN1, NLK, NLRP14, NME2, NMU, NOL3, NOLC1, NOP56, NOP58, NOTUM, NOVA1, NPHP4, NPTX1, NPTX2, NR1D2, NR2F1, NR2F6, NR3C1, NR3C2, NR4A1, NR6A1, NRBP1, NREP, NRIP1, NRP1, NRSN1, NSD3, NT5C2, NTN1, NTRK1, NUDT11, NUDT15, NUDT4, NUP214, NUTF2, NVL, NXNL2, NXT1, OAT, OCRL, ODC1, ODF2, ODF2L, OGDH, OGDHL, OGG1, OLIG2, ORMDL1, OSBPL2, OTUB2, OTUD1, OTUD4, OXLD1, P4HA2, P4HTM, PACRGL, PACSIN2, PAFAH1B1, PAICS, PAIP2, PAK2, PAK5, PALB2, PALD1, PAM, PAN2, PAN3, PANX1, PAPSS2, PAQR3, PAQR8, PARD6B, PARM1, PARN, PAX2, PCBD1, PCBD2, PCBP2, PCDH10, PCDH7, PCDH9, PCF11, PCLAF, PCMT1, PCNP, PCNT, PCNX4, PCSK2, PCYT2, PDE3A, PDE4A, PDE4D, PDE6D, PDE8A, PDGFA, PDGFC, PDHB, PDK2, PDP2, PDPN, PDZD8, PEBP1, PELI2, PES1, PEX19, PFKP, PGAP1, PGBD1, PGBD5, PGCKA1, PGGHG, PGK1, PGRMC1, PHC2, PHF10, PHF21A, PHF21B, PHF8, PHIP, PHKA2, PHLDA1, PHLDB2, PHOSPHO2, PHTF2, PIAS3, PID1, PIEZO1, PIK3R1, PIK3R3, PIKFYVE, PIMREG, PIP5K1C, PISD, PITHD1, PKD1, PKM, PKN1, PKNOX2, PKP4, PLA2G15, PLAC8, PLCG1, PLEKHA3, PLEKHA5, PLEKHF1, PLEKHG5, PLEKHJ1, PLEKHM3, PLLP, PLXNA2, PLXNA3, PLXNB2, PMEPA1, PNKD, PNO1, PNRC2, PODXL2, POGZ, POLA1, POLD2, POLDIP2, POLE, POLR1D, POLR2H, POLR3F, POLR3H, POMP, POU2F1, PPA2, PPARGC1B, PPFIA2, PPIA, PPID, PPIF, PPIL2, PPM1K, PPP1CB, PPP1R11, PPP1R12C, PPP1R1A, PPP1R35, PPP1R37, PPP1R9B, PPP2CA, PPP2R5A, PPP3CB, PPP4C, PPP6R3, PRAF2, PRDM10, PRDM11, PRDM15, PRDM2, PRICKLE1, PRIM1, PRIMPOL, PRKAA2, PRKAR1A, PRKCG, PRKCSH, PROSER1, PRPF4, PRPF40A, PRR14, PRSS27, PSKH1, PSMB6, PSMD11, PSMD3, PSME1, PSME2, PTCHD1, PTDSS1, PTGFRN, PTGS2, PTMA, PTP4A2, PTPDC1, PTPN14, PTPN18, PTPRG, PTPRK, PUF60, PXK, PYCR1, PYGL, QRFPR, QSER1, RAB10, RAB11FIP1, RAB11FIP2, RAB29, RAB35, RAB3D, RAB3IP, RAB8A, RAB9A, RABEP1, RAC1, RAD23B, RAD51AP2, RAD51C, RAD54L, RAI14, RALB, RALBP1, RALGPS1, RANBP2, RANGAP1, RAP1GAP, RAPGEF6, RASA1, RASA3, RASGEF1B, RASGRP1, RASSF6, RB1, RBFOX2, RBL2, RBM5, RBM6, RBPJ, RCAN1, RCC1, RCHY1, RCN1, RCOR1, RCOR3, RDH10, RDX, RECQL4, REPIN1, REXO4, RFX3, RGMA, RGS20, RGS3, RGS9, RHBDD2, RHBDF1, RHBDL3, RHEB, RHOBTB3, RHOC, RHOF, RHOG, RHOQ, RHOT2, RICTOR, RIF1, RITA1, RMC1, RND2, RNF11, RNF122, RNF128, RNF139, RNF182, RNF187, RNF19A, RNF207, RNF216, RNF34, RNF4, RNF7, RNFT2, RNPEPL1, RNPS1, RP9, RPIA, RPL15, RPL22, RPL23A, RPL24, RPL35, RPRD2, RPS17, RPS19BP1, RRN3, RRP8, RRP9, RSF1, RSPO2, RSPRY1, RTL5, RTN4, RTN4IP1, RTN4RL1, RTTN, RUFY1, RUMY2, RUNDC3B, RUNX1, RUNX1T1, RUSC1, RUVBL1, RXFP4, RYK, SACK1G, SACS, SALL1, SAMD1, SAMD10, SAMD11, SAMD4B, SAMD5, SAMTOR, SAP130, SART1, SASS6, SAT1, SCARF2, SCD, SCN8A, SCN9A, SCNN1G, SCO2, SCOC, SCUBE1, SCUBE3, SDC1, SDK1, SEC14L1, SEC22A, SEC61A1, SECISBP2, SEMA4F, SEMA6D, SEPHS1, SERBP1, SERPINB6, SERPING1, SERPINH1, SERTAD3, SETDB2, SF3B6, SFRP1, SFXN2, SFXN5, SGK1, SGMS1, SGPP1, SGPP2, SGSH, SH3BGRL2, SH3BP5, SH3GL1, SH3RF1, SH3YL1, SHQ1, SIDT2, SIK1, SIK2, SINHCAF, SIRT1, SIX1, SIX5, SKI, SKIDA1, SKIL, SLBP, SLC10A7, SLC12A2, SLC12A9, SLC16A3, SLC16A7, SLC19A1, SLC1A5, SLC20A1, SLC22A4, SLC22A5, SLC25A13, SLC25A17, SLC25A28, SLC25A29, SLC25A3, SLC27A4, SLC2A4, SLC30A1, SLC30A4, SLC35B2, SLC35E4, SLC35F5, SLC36A4, SLC37A4, SLC39A8, SLC3A2, SLC40A1, SLC44A1, SLC45A1, SLC4A11, SLC68A1, SLC71A2, SLC7A1, SLC7A6, SLC9D1, SLCO4A1, SLFN11, SLFN12, SLIT2, SLITRK3, SLITRK5, SMAD3, SMAD6, SMAP2, SMARCD1, SMARCD3, SMC3, SMIM13, SMIM14, SMIM19, SMOC1, SNAI1, SNAI2, SNN, SNRPA1, SNX13, SNX22, SNX25, SNX32, SOCS2, SOCS3, SOCS6, SOD2, SOS1, SOX12, SP3, SP7, SPA17, SPAG9, SPART, SPATA7, SPHK1, SPPL2A, SPRED2, SPRY2, SPSB1, SPSB4, SPTBN1, SREBF1, SRF, SRM, SRP9, SRSF1, SSBP2, SSX2IP, ST3GAL1, ST6GALNAC6, STARD4, STAT3, STEAP3, STIM1, STIM2, STK10, STK3, STK32C, STRADB, STRBP, STRN, STUM, STX11, STX16, STX18, STXBP3, SUB1, SUFU, SUMO2, SUN1, SURF6, SVIL, SYBU, SYNGR2, SYNM, SYNPO2, SYT10, SYT12, SYT14, TAB2, TACC1, TAF2, TAF3, TAF5, TAF5L, TALDO1, TANGO2, TAPT1, TATDN1, TBC1D10B, TBC1D14, TBC1D16, TBC1D22A, TBC1D4, TBC1D8, TBL1XR1, TBL3, TBP, TBX2, TBX6, TCF12, TCF7, TCP11L1, TCP11L2, TDP1, TDP2, TEAD4, TEDC1, TEF, TEFM, TENT4A, TENT5A, TENT5C, TESC, TESMIN, TET1, TEX22, TEX264, TGFBR1, TGFBR3, TGFBRAP1, THAP11, THAP2, THAP4, THNSL1, THOC5, THRB, THSD7A, TIAL1, TIMM22, TIMMDC1, TIPE1, TLCD1, TLCD3A, TLCD5, TLK2, TMBIM4, TMED2, TMED5, TMEFF2, TMEM120A, TMEM129, TMEM131L, TMEM167A, TMEM170B, TMEM243, TMEM245, TMEM37, TMEM39A, TMEM41A, TMEM54, TMOD3, TMTC4, TNC, TNFAIP8, TNFRSF10B, TNFRSF11B, TNKS, TNRC18, TOMM20L, TOMM6, TOR2A, TOX, TOX3, TOX4, TPBG, TPD52, TPM2, TPPP, TPRA1, TPT1, TRA2A, TRAFD1, TRAPPC8, TRAPPC9, TRIB1, TRIB3, TRIM11, TRIM2, TRIM24, TRIM27, TRIM36, TRIP12, TRIR, TRPA1, TRPM7, TRPS1, TSC22D1, TSGA10, TSHZ3, TSN, TSPAN10, TSPAN14, TST, TTC14, TTC21B, TTC23L, TTC28, TTF2, TTLL7, TUBA1C, TUBA8, TUBGCP6, TUFM, TULP3, TUT7, TWSG1, TXN, TXN2, TXNDC17, TYK2, TYMS, U2SURP, UBAC1, UBAP2L, UBE2Q1, UBE3A, UBE4B, UBP1, UBR5, UBTF, UBXN2A, UBXN6, UBXN7, UCK1, UFD1, UGDH, UGP2, UGT8, UPF2, UQCC6, UQCRC2, USE1, USF1, USP1, USP12, USP22, USP25, USP30, USP32, USP39, USP43, USP5, USP7, USP9X, VAPA, VCAN, VCP, VDAC2, VEGFC, VIRMA, VOPP1, VPS13C, VPS13D, VPS26A, VPS26C, VPS4A, VSNL1, VWA7, VWC2, WASHC2C, WASL, WDFY1, WDFY2, WDPCP, WDR19, WDR41, WDR54, WDR76, WDR90, WDSUB1, WIPF3, WIZ, WNT7B, WNT9A, WRAP53, WTAP, WWC1, WWP1, XKR6, XKR8, XPO1, XPO7, XPOT, XRN2, YAF2, YAP1, YBX1, YIPF3, YJU2B, YTHDF2, YWHAH, YWHAZ, ZBTB10, ZBTB11, ZBTB22, ZBTB25, ZBTB5, ZC3H12A, ZCCHC4, ZDHHC17, ZDHHC2, ZDHHC23, ZFAND4, ZFAND6, ZFHX4, ZFP36L2, ZFTRAF1, ZFX, ZMAT5, ZMIZ2, ZMPSTE24, ZMYM3, ZMYM5, ZNF141, ZNF212, ZNF221, ZNF254, ZNF276, ZNF287, ZNF296, ZNF3, ZNF354A, ZNF354C, ZNF367, ZNF394, ZNF410, ZNF438, ZNF451, ZNF48, ZNF507, ZNF513, ZNF566, ZNF580, ZNF629, ZNF639, ZNF655, ZNF667, ZNF678, ZNF703, ZNF768, ZNF775, ZNF786, ZNRF3, ZSCAN12, ZSWIM4, ZSWIM6, ZSWIM7, ZYX

Column: supp_gkv1380_nar-01667-f-2015-File013.xlsx-Sheet1-Gene_Name
Caption: SUPPLEMENTARY DATA
Genes (862): ABCA8, ABCB5, ABTB3, ACKR2, ACTL8, ACVR1, ADAM12, ADAMTS1, ADAMTS16, ADAMTS20, ADARB1, ADCY5, ADD3, ADGRF4, ADGRL1, ADGRL2, ADGRV1, AFDN, AFF3, AGPAT4, AGTPBP1, AKAP12, AKAP6, ALDH1A2, ALG10B, ALKAL1, AMN1, AMOTL1, ANAPC16, ANGEL1, ANGPTL7, ANKH, ANKRD29, ANKRD30A, ANKRD40, APLP2, APOLD1, ARB2A, ARF6, ARHGAP32, ARHGAP42, ARHGAP5, ARHGEF1, ARHGEF16, ARHGEF28, ARID3B, ARID5A, ARID5B, ARL1, ARL14, ARL15, ARL4A, ARMC3, ARMC7, ARMC9, ASCC1, ATE1, ATF3, ATF6, ATG5, ATL2, ATXN1, AUTS2, AVPI1, AXIN1, B4GALT7, BACH2, BAHCC1, BAMBI, BARX2, BATF3, BCL2L11, BCOR, BEND3, BHLHE40, BHLHE41, BICC1, BMF, BMP3, BMPER, BMS1, BNC2, BOD1, BORCS5, BRAF, BRWD1, BTBD19, BTBD3, BTBD8, BTG1, C17orf75, C1D, C1orf105, C1orf21, C20orf204, C2orf66, C3orf52, C8orf34, CABIN1, CABLES1, CACHD1, CACNA2D1, CACNA2D3, CADM1, CALD1, CALHM4, CALM1, CAMK1D, CAMK2D, CAPZA2, CAPZB, CAST, CAV2, CCBE1, CCDC14, CCDC185, CCDC191, CCDC33, CCDC43, CCDC80, CCDC91, CCKAR, CCND3, CCNK, CCNY, CCNYL1, CCSER1, CD160, CD2AP, CD36, CDC14A, CDC27, CDC42EP3, CDCA7L, CDH2, CDH6, CDH7, CDK14, CDK5RAP1, CDK6, CDKAL1, CDKN2B, CDON, CENPU, CEP162, CEP350, CFAP299, CFAP61, CFAP97, CH25H, CHD6, CHD7, CHGB, CHODL, CHST11, CHST7, CIPC, CITED2, CLCN5, CLDN14, CLK3, CLMP, CLNK, CLSTN1, CLSTN2, CLTC, CNNM1, CNNM2, CNOT2, COBL, COL14A1, COL21A1, COL25A1, COL9A1, COLEC12, COMMD10, COPS7B, COX16, CPD, CPLANE1, CPN2, CPNE8, CRNN, CSNK1A1L, CSNK1G3, CSTF2T, CTAGE1, CTNNA3, CTNNB1, CTSK, CUBN, CWC22, CXADR, CYP2A6, CYP2B6, CYSLTR2, DAB1, DAPK1, DCLK3, DCTD, DDX31, DENND4C, DESI2, DEUP1, DGKB, DHFR2, DHX33, DIS3L2, DMD, DMRT1, DMRT2, DNAH14, DNAH2, DNAJC15, DOCK4, DPH1, DPY19L2, DPY19L4, DRD1, DST, DSTYK, DTNA, DTNBP1, DUS1L, DUSP21, DUSP5, DUSP6, DYRK1A, DZANK1, E2F6, E2F7, EBF2, EBLN2, ECHDC3, EDAR, EDARADD, EDEM3, EDIL3, EEA1, EEF2K, EFEMP1, EFNA5, EIF2D, EIF4A2, ELAPOR2, EML1, EML4, EMX2, ENPEP, ENPP2, EPHA7, ERCC6L2, ESRRB, ETS1, ETV1, ETV4, EVPL, EXD3, EXOC4, EXOSC7, EXT2, EYA1, EYA4, EYS, FAAP100, FAM107B, FAM168A, FAM171A1, FAM222A, FAM241A, FAM89A, FAT3, FBXL4, FBXO16, FGFR2, FHIP1A, FHL2, FILIP1, FJX1, FKBP5, FMN2, FNDC3B, FNIP2, FOXB1, FOXC1, FOXD1, FOXD2, FOXI3, FOXJ3, FOXN2, FOXO3, FOXP1, FOXP2, FRA10AC1, FRG1, FRMD1, FRMPD4, GAGE1, GALNT10, GALNT14, GALNT17, GALNTL6, GAS1, GBA1, GC, GDAP2, GFOD1, GFRA3, GLCE, GLI3, GLP1R, GLRX3, GMDS, GMFB, GOLIM4, GPBP1, GPC3, GPCPD1, GPD2, GPR141, GPRC5A, GRAMD2B, GRAPL, GRB10, GREB1L, GRM3, GSE1, GSG1, GSTO1, GTF2H4, GUCY1A1, HACE1, HAS2, HECA, HECTD2, HES1, HEXB, HHAT, HHEX, HHIPL2, HINT1, HMGB2, HMHB1, HNRNPA3, HNRNPD, HOPX, HOXA10, HOXA2, HOXA3, HOXA4, HOXA5, HOXA6, HOXA9, HOXB1, HOXB2, HOXB3, HOXB4, HOXC4, HOXC6, HOXD11, HOXD3, HOXD8, HSPE1-MOB4, HUS1, IBTK, ICA1, ID3, ID4, IER3, IFNK, IGFBP5, IKBKB, IKZF3, IL17F, INHBA, INO80C, INSC, INTS1, IPO4, IQCJ, IRF2BPL, IRS1, JARID2, JCAD, KAT6B, KBTBD4, KCNB2, KCNC2, KCNJ6, KCNK5, KCNV2, KCTD1, KCTD15, KCTD16, KCTD3, KCTD6, KDM4C, KDM6B, KIAA0319, KIAA1958, KIF13B, KIF25, KIF2C, KIF5B, KLF4, KLF6, KLHL14, KLHL41, KMT2A, KMT2D, KMT2E, KRAS, KRT13, KRT8, LAMA3, LAMC1, LAPTM5, LEMD3, LGALS8, LHCGR, LHFPL2, LHFPL6, LIG3, LIMCH1, LIN52, LIPC, LMAN1, LMNB2, LMOD3, LNPEP, LNPK, LPAR1, LRIG1, LRIG3, LRMDA, LRRC37B, LRRC74A, LRRTM3, LUC7L3, LYPD6B, LYRM9, LYZL1, MACIR, MADCAM1, MAFB, MAGEA11, MALRD1, MALSU1, MAP2, MAP3K7, MAP4, MAP7, MCC, MCFD2, ME3, MECOM, MEF2C, MEIS2, MEOX1, MET, METTL15, METTL16, MFHAS1, MGAM, MICU1, MINDY3, MKX, MOGAT1, MPHOSPH6, MPP7, MRPS27, MRPS31, MSRB3, MTF2, MTHFD2L, MTNR1B, MTURN, MTUS1, MYH11, MYH4, MYLIP, MYO10, MYO1B, NAV2, NBAS, NCBP3, NCOA5, NDUFS7, NDUFV2, NEDD4L, NEDD9, NEMF, NEO1, NFIA, NFIB, NFIX, NKAIN2, NLE1, NMT1, NOL11, NOL4, NPTN, NR2C1, NR2F1, NR2F2, NR6A1, NRP1, NRP2, NRXN3, NTM, NTN1, NUAK1, NVL, OCLN, OLFML3, ORMDL1, PAFAH1B1, PAG1, PAPOLA, PAPSS2, PARP16, PATJ, PBX1, PBX3, PCK1, PCLO, PCNX2, PDCD6IP, PDE10A, PDE4B, PDE4D, PDE5A, PDGFC, PDZRN4, PEMT, PEX3, PHACTR1, PHACTR2, PHF3, PHKA2, PHLPP1, PHOX2A, PIGL, PIGR, PIK3CB, PITX2, PKM, PLA2R1, PLCH1, PLEKHG1, PLEKHG3, PLEKHM3, PLPP3, PLXNA2, PLXNA4, PM20D2, PMAIP1, PNLDC1, PNPLA1, POFUT3, POU4F1, POU5F1B, POU5F2, PPBP, PPIAL4D, PPIB, PPM1L, PPP1R14C, PPP1R3A, PPP1R9A, PRDX4, PRELID2, PRKCH, PRPF18, PRPH2, PRSS12, PRSS23, PRTG, PRXL2A, PSEN1, PSMD3, PSME4, PSMF1, PTCH1, PTEN, PTP4A1, PTPN11, PTPN14, PTPN21, PTPRD, PTPRG, PTTG2, PYGB, QSER1, RAB11A, RAB27B, RAB4A, RAD51B, RAF1, RAI14, RANBP3L, RAP1B, RASEF, RASGEF1B, RBL1, RBM22, RBP1, RCOR3, RCSD1, RDX, RERE, RFK, RFTN1, RGS1, RHBDL3, RHOBTB1, RHOBTB3, RHOU, RIN2, RIT2, RNF11, RNF144B, RNF145, RNF152, RNF217, RNGTT, ROBO1, ROBO2, ROR2, RORA, RPE, RPL37, RPS7, RSPO2, RSU1, RUFY3, RUNX1, S100A10, SACK1B, SALL1, SAMD11, SAXO1, SBSPON, SCAF11, SCARB1, SCD5, SCG5, SCML2, SCP2, SCYL3, SDC2, SDHAF3, SDK1, SELENOP, SEMA3A, SEMA3C, SEMA3D, SEMA3E, SERTAD2, SETMAR, SFMBT2, SGK3, SGPP2, SH3GL3, SH3GLB1, SH3RF1, SHB, SHISA2, SHOX2, SIM2, SIPA1L2, SIRT4, SIX1, SKOR1, SLC13A4, SLC22A23, SLC25A36, SLC26A3, SLC2A8, SLC33A1, SLC37A3, SLC38A1, SLC39A13, SLC39A3, SLC48A1, SLC4A3, SLC6A6, SLC8A3, SLC9A6, SLIT2, SLN, SMAD4, SMAD6, SMAD7, SMARCD2, SMC3, SMOC1, SNCAIP, SNX12, SNX27, SORBS1, SOWAHB, SOX5, SP4, SPACA7, SPAG17, SPATS1, SPINK5, SPRING1, SPTBN1, SPTSSA, SRSF4, SSBP1, SSBP2, SSBP3, SSPN, ST6GALNAC1, ST6GALNAC3, ST8SIA4, STAC, STAC2, STARD4, STAT3, STIM2, STK24, STK4, STRA8, STX16, STX8, STXBP6, SUPT20H, SVIL, SYBU, SYDE2, SYNJ2, SYNPR, SYT14, SYT6, SYTL5, SZT2, TAB2, TARS1, TAS2R42, TASOR, TAX1BP1, TBC1D2, TBC1D5, TBL1X, TBX15, TBX3, TBX4, TCF12, TECRL, TENM3, TES, TEX14, TEX36, TFAP2A, TGFBR2, THEM4, THEMIS, THSD4, TIAM1, TIAM2, TIFAB, TLE3, TM7SF3, TMEM161B, TMEM232, TMEM233, TMEM242, TMEM260, TMEM72, TMEM74, TMTC1, TMTC2, TNC, TNFAIP3, TNR, TNRC18, TNS3, TOB2, TOP1, TOP6BL, TOR1AIP1, TOX2, TP63, TPM1, TRABD2B, TRAF3IP2, TRDMT1, TRIO, TRPC7, TRPS1, TSEN15, TSLIG3B, TSN, TSPAN12, TSPAN3, TSPAN7, TULP4, TUT7, TXNDC8, TXNRD1, UACA, UBB, UBE2E1, UBE2E2, UBE2F, UBE2U, UBTD2, UCHL5, ULBP3, UMAD1, UNC5C, UQCC6, URI1, USP1, USP25, USP28, USP44, USP54, USP6NL, USPL1, VAV3, VCF2, VEGFC, VPS13D, VPS51, WASF1, WDPCP, WIPF3, WLS, WNK1, WNT16, WNT5A, WTAP, XCL1, XRCC4, YAP1, ZBTB10, ZBTB16, ZBTB40, ZCCHC4, ZDHHC5, ZFHX3, ZFPM2, ZFX, ZNF217, ZNF277, ZNF318, ZNF408, ZNF490, ZNF516, ZNF532, ZNF608, ZNF609, ZNF648, ZNF703, ZNF76, ZRANB1, ZSCAN2
